Paper: PMC10523964
Source: Rummagene, which extracts columns of genes from supplementary tables. Genes are given as human symbols even where the study used another organism, and not in the table's order.

Column: CAM4-12-18050-s001.docx-0-Gene_Name
Caption: Technologies, Seattle were utilized. In addition, a set of 30 customized gene panel (Table **S1**)  Data S1:  Click here for additional data file
Genes (30): ABCB1, BECN1, CA11, CD274, CD276, CTLA4, DCK, EPHA3, FSCN1, HSPA5, IDO1, ITIH4, ITPRIP, MAP1LC3B, MSLN, MUC16, PDCD1LG2, PDE8B, PGAM1, PRKAA1, PRKAA2, PTGES2, RACGAP1, RASGRF2, RBP1, S100A2, S100A4, SLC29A1, SQSTM1, TMPO

Column: CAM4-12-18050-s001.docx-1-Gene
Caption: Technologies, Seattle were utilized. In addition, a set of 30 customized gene panel (Table **S1**)  Data S1:  Click here for additional data file
Genes (395): A2M, ABI3BP, ABL1, ACTG2, ADAM8, ADAM9, ADAMTS1, ADAMTS12, ADAMTS8, ADGRA2, ADGRB3, ADM2, AGGF1, AIRE, AKAP12, AKT3, ALCAM, AMH, ANGPT2, APP, ARAP2, ATG10, ATG12, BAG2, BATF, BCL10, BCL2, BCL2L1, BCL6, BIRC5, BNC2, C1R, C1S, C4B, C7, C9, CALD1, CAMK2A, CAMK2D, CAMP, CARD11, CASP1, CASP10, CBLC, CCBE1, CCDC80, CCL14, CCL18, CCL26, CCL8, CCR1, CCR3, CCR4, CCR6, CCRL2, CD160, CD180, CD207, CD274, CD2AP, CD34, CD47, CD58, CD70, CD80, CD81, CD86, CD8B, CD99, CDK1, CDKN1A, CDKN2A, CDS1, CEACAM6, CFD, CFI, CHAD, CHD4, CHRDL1, CHRNA7, CIB1, CKLF, CLDN1, CLEC3B, CLEC4A, CLEC7A, CLU, CMA1, CNN1, COL1A1, COL3A1, COL6A1, COL6A2, CR2, CREBBP, CRIPTO, CRISPLD2, CSPG4, CT45A1, CTCFL, CX3CL1, CXCL12, CXCL5, CXCL6, CYP1B1, DCN, DDR2, DEFB1, DENND5A, DLC1, DPT, DPYSL3, DSC2, DST, ECSCR, EGFL7, EGLN2, EGR1, EIF2AK3, ELK1, EMILIN1, EMP3, ENTPD1, EP300, EPAS1, EPHA1, EPHA2, EPN3, EVPL, F12, F13A1, F2RL1, FBLN1, FBLN5, FCER1A, FERMT2, FEZ1, FGF2, FGFR1, FHL1, FLT1, FMOD, FOS, FOXO4, FOXP3, FSTL1, FXYD6, FYN, GDF5, GLYR1, GRHL2, GSN, GTF3C1, HDAC5, HEG1, HKDC1, HOXA7, HOXB3, HPSE, HSPG2, HUNK, IBSP, ICAM4, ICOS, ID4, IFI27, IFI35, IFIH1, IFIT1, IFIT2, IFNA7, IFNG, IFNL2, IGF1, IGF1R, IGFBP4, IKBKE, IL12RB1, IL13RA1, IL15, IL15RA, IL18, IL21R, IL23A, IL2RG, IL6ST, IL7, ILF3, ILK, INHBE, IRAK2, IRAK4, IRF3, IRF6, ITGA2, ITGA3, ITGA7, ITGA9, ITGB4, ITGB6, ITIH4, ITM2A, JAM2, JAM3, JUN, KIR3DL2, KISS1, KLK3, KLRC1, KRT19, KRT7, LAD1, LAMA3, LAMA4, LAMB3, LAMC1, LAMC2, LAMP1, LAMP3, LGALS3, LHFPL6, LIFR, LRP1, LTA, LTBP4, LY86, MAF, MAP2K2, MAP2K4, MAPK14, MAPKAPK2, MAVS, MCAM, MEF2C, MET, MFAP4, MGP, MICB, MISP, MPDZ, MTA1, MTBP, MUC1, MUC16, MYC, MYH11, MYLK, NAA15, NFKBIA, NID2, NLRC5, NME4, NOD2, NODAL, NOS3, NOTCH1, NPR1, NR4A1, NR4A3, NRP1, NRP2, NUP107, OAS1, OAS3, OCLN, OGN, PALM2AKAP2, PBK, PCOLCE, PDCL3, PDE8B, PDPN, PECAM1, PFKFB1, PIK3R1, PIK3R2, PIN1, PITX2, PKNOX1, PLA2G3, PLA2G6, PLEKHO1, PLXNC1, PMP22, POPDC3, PPARG, PPL, PRAME, PRG2, PRKCZ, PSEN1, PSMD7, PTGIS, PTK6, PTTG1, PTX3, PYCARD, QKI, RAC1, RACGAP1, RAMP1, RAMP2, RB1, RBM47, RELB, REPS1, RGCC, RIPK2, ROBO4, ROCK2, ROPN1, RORA, RORB, RPS6, RRAD, S100A14, S100A7, SDC4, SELPLG, SERPINE1, SERPINF1, SETD2, SFRP1, SH2D1B, SH2D3A, SIGIRR, SLC12A6, SLC2A1, SLC37A1, SLIT2, SMAD4, SMAD9, SMOC1, SNAI1, SORD, SPA17, SPARC, SPARCL1, SPHK2, SPINK5, SPINT1, SPOCK3, SRF, STAB1, STAB2, STAT3, SYNE1, SYT17, TACSTD2, TAL1, TBX1, TBX21, TEK, TFE3, TGFB2, TGFBR2, THBS1, THBS4, THY1, TICAM2, TLR3, TLR5, TLR7, TMPO, TMPRSS4, TNC, TNF, TNFRSF18, TNFRSF1A, TNFRSF4, TNFRSF8, TNFSF12, TNFSF14, TNS1, TNXB, TOM1L1, TPM2, TPSD1, TREM2, TTK, TWIST2, TXNIP, ULBP2, UTS2, VAMP8, VASH1, VAV2, VEGFB, VIM, WNT5B, WWTR1, XCL2, ZCCHC24, ZEB1, ZEB2

Column: CAM4-12-18050-s001.docx-2-Increased_Expression
Caption: Technologies, Seattle were utilized. In addition, a set of 30 customized gene panel (Table **S1**)  Data S1:  Click here for additional data file
Genes (106): A2M, ABI3BP, ABL1, ADAMTS1, ADAMTS8, ADGRA2, APP, BAG2, BCL6, BNC2, CALD1, CAMK2D, CCDC80, CCL14, CD34, CD81, CD99, CDKN1A, CFD, CHRDL1, CMA1, COL6A1, COL6A2, CR2, CREBBP, CRISPLD2, CSPG4, CXCL12, DENND5A, DLC1, DPT, EGLN2, EIF2AK3, EMILIN1, EPAS1, FBLN1, FBLN5, FERMT2, FGF2, FHL1, FMOD, FOS, FOXO4, FSTL1, FXYD6, HDAC5, HSPG2, ID4, IGF1, IGFBP4, IL13RA1, IL6ST, ILF3, ITGA7, JAM2, JAM3, JUN, LAMC1, LIFR, LTBP4, MAPK14, MAPKAPK2, MCAM, MFAP4, MPDZ, NME4, NOS3, NOTCH1, NR4A1, NR4A3, NRP1, OGN, PALM2AKAP2, PDCL3, PDPN, PECAM1, PIK3R1, PIK3R2, PLA2G6, PTGIS, PTX3, RAMP1, ROBO4, RORA, SETD2, SFRP1, SMAD4, SPARCL1, SPHK2, SRF, STAB1, STAT3, SYNE1, TEK, TGFBR2, THBS1, THBS4, TNC, TNFSF12, TNS1, TNXB, TWIST2, VEGFB, WWTR1, ZCCHC24, ZEB1

Column: CAM4-12-18050-s001.docx-2-Decreased_Expression
Caption: Technologies, Seattle were utilized. In addition, a set of 30 customized gene panel (Table **S1**)  Data S1:  Click here for additional data file
Genes (52): ALCAM, AMH, ARAP2, BCL2L1, BIRC5, CASP1, CCBE1, CCL18, CD47, CD58, CD80, CD86, CDK1, CKLF, CLEC4A, CLEC7A, CT45A1, DEFB1, EPHA1, F12, HPSE, IBSP, IFIH1, IFIT1, IFIT2, IKBKE, IL15, IL18, IL23A, IL7, KRT7, LAMP3, MET, MTBP, MUC16, NUP107, OAS3, PLXNC1, PTTG1, PYCARD, RIPK2, S100A7, SIGIRR, SORD, SPA17, TGFB2, TLR3, TLR5, TREM2, TTK, ULBP2, XCL2

Column: CAM4-12-18050-s001.docx-3-Gene
Caption: Technologies, Seattle were utilized. In addition, a set of 30 customized gene panel (Table **S1**)  Data S1:  Click here for additional data file
Genes (10): ABL1, CD58, CFD, CHRDL1, IGF1, IL18, MTBP, PTTG1, SFRP1, SPA17

Column: CAM4-12-18050-s001.docx-5-Upstream_Regulator
Caption: Technologies, Seattle were utilized. In addition, a set of 30 customized gene panel (Table **S1**)  Data S1:  Click here for additional data file
Genes (126): ACKR2, ACTN4, ADAMTS18, ADORA2A, AGTR1, AHR, BCL11B, BHLHE40, BTK, CBX5, CCN2, CD28, CDKN1A, CITED2, CSF2, CTF1, CTSG, CYLD, DACH1, DPP4, EBI3, EFNA3, EFNA4, EFNA5, EIF3E, ELK1, EPHA2, EPHB1, ERG, FAS, FBXO44, FGF1, FGFR1, FKBP10, FLT3LG, GATA6, GDF2, HBB, HIVEP1, HNF4A, HSD11B1, HYAL1, IFNA2, IFNA4, IFNAR1, IFNB1, IFNK, IFNL1, IGF1R, IKBKE, IL10RA, IL15, IL18, IL1RN, IL2, IL27, IL33, IL5, IL7, INHA, IRF1, IRF3, IRF5, IRF7, IRGM, ITGA6, ITPR2, JAG1, KRAS, MAFB, MAP2K1, MAP3K1, MAPK1, MESP2, MRGPRX3, MRTFA, MRTFB, MYOD1, NGLY1, NODAL, NONO, NR3C2, NRG1, ORAI1, PARP2, PGR, PRKAA2, PRKD1, PTGER2, PTK2, PTPRJ, REL, RIGI, RNASE2, RNF31, ROR1, SENP3, SETD2, SLC22A5, SMAD3, SMAD4, SMAD7, SOX7, SP110, STAT1, STAT6, TGFB3, TGFBR2, TLR2, TLR3, TLR4, TLR7, TLR9, TNF, TNFSF15, TP53, TRAF6, TREX1, TWIST1, TWIST2, TYROBP, USP22, USP8, WNT5A, ZBTB10, ZEB1
